Paper: PMC7131892 (part 93 of 222)
Gene lists read by software from the paper's tables and supplementary files (Rummagene). Names were converted to human gene symbols, whatever the organism studied; row order is not kept.

Column: NIHMS1554664-supplement-Sup_DataSet_4.xlsx-GO_BD_FB-Unnamed_91
Genes (71): AHNAK, ALDH1B1, ANKRD49, BAHD1, BMF, BNIP3, BOLL, C1QBP, CAPN11, CSK, CYP1B1, DGCR8, DGKI, DNMT1, EHHADH, EIF4E, ERAL1, FABP4, FADD, FMN2, HOMER1, HSP90AB1, HSPA8, HTR3D, ING2, ITGA2, ITPR2, IVL, LMBRD1, LSM8, LYNX1, MAPK14, MTERF3, MYL2, NEK6, NME2, NUCLEOLIN, PCNT, PGAP2, PLAA, PMEPA1, POU2F3, PPP2R2B, PSMC3IP, PTCH1, PTH, RABGAP1L, RACGAP1, RACK1, RANBP2, RBCK1, RIPK3, RMDN3, RP1, RRS1, SET, SMG5, SPTA1, SRSF11, SRSF6, STC1, TBC1D15, TMED10, TMEM9B, TRAPPC11, TTLL1, VTI1A, WDR36, XCL2, ZC3H12A, ZNF385A

Column: NIHMS1554664-supplement-Sup_DataSet_4.xlsx-GO_BD_FB-Unnamed_92
Genes (69): ARHGAP9, ATM, ATP6V0D1, ATP6V1E2, BAG4, BMPR2, BRAF, CCR7, CD86, CH25H, COPG1, DCTN1, DDX5, DISP1, DSP, EHD1, EIF2B4, ELSPBP1, EPHA7, F2RL1, GAS1, GNGT2, GTF2B, IRS1, KIF11, KIF5A, KNL1, KRI1, MRPL15, NCOA2, NDUFA13, NEFH, NQO1, NR4A2, OR10H1, PDS5A, PHKG2, PPP2R2B, PRMT7, PRPF3, RAP1B, RICTOR, RNF38, RPA1, RPS27A, RUNX2, RUSC1, SAV1, SFRP1, SHANK2, SNRPN, STX18, TGOLN2, TNIP2, TOP2A, TRAK1, TRAPPC12, TRIAP1, TRIM28, TRPA1, TSC1, TULP1, USP22, UVSSA, VEGFA, VPS18, VPS4B, VPS8, ZFP36L2

Column: NIHMS1554664-supplement-Sup_DataSet_4.xlsx-GO_BD_FB-Unnamed_93
Genes (70): ARRB1, BNC1, CARHSP1, CDC25A, CERS1, CSNK1G2, CYP11A1, DCTN6, DDN, DHX58, EIF4G2, FDX1, FIGNL1, GHRL, GNG4, GSR, H3-3B, HIF3A, IFT172, IGFBP5, IRF3, ITGAM, KCNJ2, KIF20B, LEF1, MAP2K1, MC1R, MTMR12, MYH9, NDEL1, NEK9, NIP7, NKX2-1, OAZ1, OR13F1, OTUD7A, PHACTR1, PIKFYVE, PINK1, PREX1, PTBP3, PTP4A3, RAB18, RAB8B, RACGAP1, RGMA, RNASE1, RXRA, S100B, SAR1B, SERPINI1, SLC50A1, SNCA, SPARC, SPPL3, SPTBN2, STARD5, SYNJ1, TEP1, TLR3, TP53, TRAPPC6B, TRIP12, VPS11, WDR24, WHAMM, WNT1, WNT3A, ZFP36L2, ZRANB3

Column: NIHMS1554664-supplement-Sup_DataSet_4.xlsx-GO_BD_FB-Unnamed_94
Genes (69): ABCG4, ACADL, ADGRB1, ANKRD27, ARHGAP40, ASPSCR1, BBS1, BMP4, BRD3, BTG2, CAP2, CASP3, CCNA1, DCAF4, DDX6, DUSP2, EIF2S1, EPHB1, EXOSC2, FAF2, FES, GJB3, GNAI1, GRIK3, HECW2, HNRNPU, KHDC4, KIF26B, LMNA, LRPPRC, LSM4, MBTPS1, MMS19, MNS1, NF2, NIN, NOD2, NRGN, NTM, PASK, PELO, PIP4K2A, PLEKHA7, POC1B, POLK, PPP2CB, PTK2, SETDB1, SIPA1L3, SKIL, SLC2A4RG, SLC45A3, SMURF2, SNAP29, SNX21, ST18, STX5, TARBP2, TBC1D21, TCP1, TEN1, TERF2, TIAM1, TMED10, TOMM40L, TRAF2, UBB, ZACN, ZNF35

Column: NIHMS1554664-supplement-Sup_DataSet_4.xlsx-GO_BD_FB-Unnamed_95
Genes (68): AAR2, AKT2, ANKRD1, ARSB, ASPSCR1, BBS7, C2CD2L, CBL, CD14, CD68, CDC25C, CHD1L, CLN3, CRK, DISC1, DNA2, EIF2S1, FABP1, GATAD2B, GDAP2, GPR21, GREM1, GRIA1, HK2, IHO1, IL1B, INPP5D, IZUMO1R, KALRN, KIRREL1, KLF4, LMTK2, MAPK1, MED21, MMP24, MTPN, MX1, MYBL2, MZB1, NEDD1, NUCB1, ODF2L, OSBP, OSBPL1A, PCNA, PDGFRA, PECR, PIGF, PLCZ1, PPARGC1B, PRIMPOL, PRKCA, PYGO1, RBBP6, RBM25, SDCBP2, SNRPB2, SYTL3, TEX15, TIA1, TICAM1, TRAK1, TRAPPC12, USF1, VPS37B, WASF1, YIF1A, ZNF689

Column: NIHMS1554664-supplement-Sup_DataSet_4.xlsx-GO_BD_FB-Unnamed_96
Genes (67): ABCD2, ABHD2, ADPGK, ANKS1B, ARHGAP22, ATF1, BBS9, BIRC2, BNIP2, BRSK1, CDC73, CKB, CNIH2, CNTN2, COBL, CYB5R3, DPYSL5, GDF5, GRIP1, HAMP, HDAC2, HRG, HRH1, KIF15, KLHL40, KMT5C, LARP1, LGALS9, MCF2L, MLLT3, MPPE1, MST1, NFE2L2, NIBAN2, NLRX1, NPC1, NSRP1, PHACTR2, PINK1, PML, PPA2, PPFIBP1, PRKCE, PSPC1, PTK2, RAB33B, RAE1, RGS19, RNF185, RPA1, SCP2, SEC13, SEPTIN5, SETD7, SLC23A1, SLC44A2, SMAD3, SNRPA1, SPIRE1, TAOK3, TERT, TGFB1, TNFRSF19, TP53INP1, UBC, VPS39, WNT7A

Column: NIHMS1554664-supplement-Sup_DataSet_4.xlsx-GO_BD_FB-Unnamed_97
Genes (67): ADAMTS12, ADIPOR1, AFAP1L2, AGO4, AP1M2, AP3M1, APOL3, ARC, ARV1, CALM3, CARD8, CBX2, CDCA5, CDK2, CHRNB2, CHRNG, CITED2, CNOT8, CYP11A1, DAPK3, DNAI1, DYNC1I1, EFNA5, EPHA4, EPHA7, ETS2, FGG, GNG12, IGF2R, IL23A, KATNB1, KHDRBS1, KLF10, KRT18, LDLRAP1, LGALS3, MECR, MEN1, MVB12A, NDEL1, NIT2, PACRG, PI4K2A, PIN1, PIWIL4, PRICKLE1, PURA, RAB1B, RAB43, RALGAPA1, RIDA, SCN1B, SGSM1, SH3GL3, SHROOM1, SKI, SLC25A44, SLC26A5, SOD1, SPTBN5, STX1A, TOM1, TOPAZ1, TUBB1, USP6, VIL1, WRN

Column: NIHMS1554664-supplement-Sup_DataSet_4.xlsx-GO_BD_FB-Unnamed_98
Genes (68): ACADM, ACVR1B, AGO4, ANKRD13B, APP, AQP3, ARMC8, ARSA, ATP1B2, CALM2, CASP7, CCNB1, CDK5, COPG2, CTNNB1, DBN1, FGA, FGF18, FSCN3, FZD7, GRIN3A, HAMP, HIP1, HK2, IFITM3, IFT81, IGF2BP1, JUP, KHDC4, KLC2, LDLR, MBD4, MTERF4, NSUN4, OAS3, PCLO, PCNA, PITPNA, PLA2G1B, PLK3, PML, PON3, PPP1R16A, PRDM14, PRKCA, PRMT2, PRPF8, PTAFR, RCAN1, RIN1, RORB, RTN4RL1, SEMA7A, SEPTIN12, SHANK1, SKOR1, SLC44A2, SLCO4C1, SPATA18, SPEF1, SRPK2, STARD9, STK38, TBC1D21, TP53, WFIKKN1, WRNIP1, ZNF804A

Column: NIHMS1554664-supplement-Sup_DataSet_4.xlsx-GO_BD_FB-Unnamed_99
Genes (67): A2M, ABCD3, ACTR1B, ACTR3C, ADORA2B, ANKRD53, ANKZF1, APOE, ARHGDIB, ATP2A2, BTG2, CASQ1, CATSPER1, CD3G, CDC73, CDH11, CLINT1, CLN3, CNST, COPG1, CTNNBL1, DET1, DHX9, DPH5, DRC4, EML5, EREG, ESPL1, FCN3, FGB, FGF17, FOXH1, GPR52, GSK3A, HNRNPA2B1, INPP5B, INSR, KIF3B, LBR, MAPK13, MED7, METTL3, MYO1B, OBSL1, PHB2, PNPLA7, PON2, PTK2, RAG2, RASL11B, RBM39, RIPK3, RTN4RL2, SHANK2, SLCO2A1, SPTBN2, SYNGR1, TBC1D2B, TEC, TFF3, TNNC1, TOE1, TPPP3, TRPV1, TSC1, UBXN2A, VAX1

Column: NIHMS1554664-supplement-Sup_DataSet_4.xlsx-GO_BD_FB-Unnamed_100
Genes (68): ABRAXAS2, ACTR3, AJUBA, ANAPC11, ANO6, BLK, CDH2, CRTC2, CTSG, DGKQ, DPEP3, DUSP19, DYNC1LI2, DYNLRB1, ELAVL4, EPO, ERO1A, FBXW8, FTCD, GFAP, HUS1, IFNG, JAK1, LYPD6, MAPRE1, MET, MFAP4, MSGN1, MYD88, MYO1C, NODAL, NPVF, P2RY11, PKP4, PLD2, PLPPR5, POMC, PRM1, RARS1, RC3H1, RFC3, RIGI, RIN1, RPS6KA1, S100B, SAMD9, SGF29, SLC25A46, SLC34A1, SLC60A2, SMU1, SNX18, SOCS5, SRRM1, SSH2, STOX1, STX5, SYNJ1, TARS2, TBC1D16, TNFSF13, TNIP1, TRAF6, TRAPPC6B, TRIM16, TRIM63, TTF1, TWSG1

Column: NIHMS1554664-supplement-Sup_DataSet_4.xlsx-GO_BD_FB-Unnamed_101
Genes (65): ACSL6, ACTA2, ADRM1, APOC2, AQP1, ARK2C, ATP6V1E1, BCL2, BRIP1, BST2, CAV1, CEBPB, CEP250, CEP295, CHMP4B, CTNND1, CYP4V2, DBN1, DTD1, DYNC1LI1, DYNLT1, EN1, ERN2, EZH2, FASTKD2, FGFR4, GAPDH, GAS6, GRIN2B, HIF1AN, HK3, KIT, KNL1, MAPKAPK2, MCL1, MYL3, NCAPD3, NPPC, NRN1L, PARP10, PCLAF, PEF1, PIM1, PITPNB, PLPPR4, PRPF38B, PRRT2, PSMD14, PYGL, SEZ6L2, SGPP2, SLC2A14, SNRPA1, SNX6, SPACA3, SPIRE2, SPTBN1, SQSTM1, SRSF1, TAOK1, TRAPPC6B, VCPIP1, WDR83, YES1, ZSCAN2

Column: NIHMS1554664-supplement-Sup_DataSet_4.xlsx-GO_BD_FB-Unnamed_102
Genes (66): ADAP2, AHR, APOA1, ARC, ATP6V1D, BOD1, BRAF, C1QTNF4, CCDC88A, CDC50B, CDKN1C, CDYL, CENPO, CEP131, CEP76, CPLX3, CYP39A1, DNAJC28, DPY19L2, ERBB2, FBH1, FBXO15, FOXO3, GCG, GRB2, HOXA3, LLGL1, LRP5, LSM1, MAGEL2, MGME1, MRPL9, NCBP1, NDEL1, NDFIP1, NKX3-1, NPHS1, NPM3, PGAP3, PLET1, PPP4R2, PRKD1, RACGAP1, RAF1, RBM17, RHOD, RIPK1, RPL24, RPS6KA4, SASH1, SLC60A1, SMC2, SRSF6, STARD3, STOM, SUZ12, SYT5, TGFA, TLR10, TP53I13, TUBGCP3, TWF2, UCN, VAMP5, VDAC2, ZC3H12A

Column: NIHMS1554664-supplement-Sup_DataSet_4.xlsx-GO_BD_FB-Unnamed_103
Genes (65): ADAM15, AKT1, AP3B1, ARHGAP21, CC2D1A, CD55, CDK5, CEP192, CNR1, CPEB1, DDB1, DDB2, DLGAP5, DNA2, DSN1, EFNA5, ENDOG, FEZF2, FGF19, GBP2, GCA, GLE1, GLTPD2, GRB10, GSN, IL17D, KIF26B, LEP, LIPT1, LYN, MCM8, MED30, MFF, MLPH, MMP9, MPHOSPH10, NQO1, OMA1, PDE4DIP, PEAK1, PLK1, PRKAA1, PRKCD, PRKG2, PROS1, PRPF38A, PTPRF, RAF1, SELENON, SETX, SKI, SLC18A2, SLC2A8, SNX18, SNX3, SPATA31E1, SPTBN1, STAR, STXBP6, TAF7, TGS1, TLR1, TMEM204, TULP4, UBXN2B

Column: NIHMS1554664-supplement-Sup_DataSet_4.xlsx-GO_BD_FB-Unnamed_104
Genes (66): ACAA2, AHNAK, AKAP5, ARL8B, ATF3, ATXN1L, C15orf62, CDS1, CREB3L1, DDN, DMRT1, DSTYK, DYNC2I1, EIF2B2, ERCC5, ERLIN2, EXOC2, FANCC, FGF23, FN1, GAK, GATA3, HELB, HSPD1, IGF1R, IGSF8, JUP, KATNAL1, KIF15, LATS2, LHX9, LYPD2, MAPRE2, MFN1, MYD88, NETO1, NOTCH1, NRBP2, NSD1, OVCA2, PLA1A, PNISR, PPM1M, PRKCI, PYGB, RAD23A, RAP1GAP2, RPL11, RSL24D1, RTN4, SCARA3, SFRP4, SH3PXD2A, SNX9, SPNS3, SYCP3, SYNCRIP, TBC1D10B, TERB1, TLR6, TMED3, TRIM5, TSSK6, WIPF1, YES1, YWHAZ

Column: NIHMS1554664-supplement-Sup_DataSet_4.xlsx-GO_BD_FB-Unnamed_105
Genes (64): AKAP9, AMT, ATF3, B2M, BCL2L1, BHLHA15, BRCA2, CACNB3, CADM2, CAPZA1, CCR4, CHTF18, DNAJC5, ELFN1, G3BP2, GRHL3, GTF2F1, HIP1R, HMGA2, HNRNPA1, ITLN1, KATNAL2, LAMP1, LMTK2, LRRK2, LY86, MAP9, MCMDC2, METTL3, MMP17, MTRF1, MTSS2, NEK7, NLRP6, NR4A3, NUMA1, NXT1, PAN2, PARD6A, PBK, PDHA2, PPP1R9B, PSMA5, PTPN13, QPCT, RAG1, SEMA6C, SHARPIN, SORT1, SPART, SPINK7, SPNS2, STX8, SUFU, TAF10, TH, TLR1, TRDMT1, TRIM22, TXNDC9, ULK3, VLDLR, WNT9B, ZC3H12A

Column: NIHMS1554664-supplement-Sup_DataSet_4.xlsx-GO_BD_FB-Unnamed_106
Genes (63): ACAT2, ACP2, ADIPOQ, AIRE, ANKRD17, AP1G1, ARFIP2, AXIN1, BCL2, CAMP, CNOT6L, CNTN2, COP1, CTSZ, DRC5, EFNA3, ETF1, FABP5, FEN1, GBP1, GGN, HAUS1, HDLBP, IDI2, IFIT5, IFT22, IGF2BP1, INO80, KCNIP1, L3MBTL1, LARS1, LMOD3, MAP1A, MEN1, MMUT, MTMR14, MYH1, MYO18A, NPLOC4, NTRK3, PIF1, PLEKHA1, PPIF, PPP1R14D, PRKCB, QSOX1, RCC2, RNASEL, SELENOK, SNRPB, SPMIP6, SPRN, SRSF1, SYT9, TBC1D28, TIPE3, TLR6, TOE1, TRAF6, TUBA1A, TUBGCP4, VASN, YWHAB

Column: NIHMS1554664-supplement-Sup_DataSet_4.xlsx-GO_BD_FB-Unnamed_107
Genes (63): ARF4, BRDT, CCNB1, CD3D, CD63, CDH4, CHP2, CLU, CNN3, CYP17A1, DPPA3, DUT, EML5, EOMES, EPHX2, FBXL2, FES, FOXP1, GDF7, GPC2, HNRNPU, IL12A, IRAK2, KIF5B, LANCL2, LEP, MDH2, MEIOB, MRPL44, MTX1, NHERF1, NOTCH1, NUBP1, OTUD4, P2RX4, PADI2, PADI4, PARK7, PDPK1, PGAM2, PIGO, PLEKHG4, PML, POLR2G, PPIF, PRKD1, PSMA1, PURA, RBPJ, RPS27A, SCAF11, SIRPB1, SLC2A4, SLC51B, SMAD3, SNRPB2, SRRM1, TBK1, TDRP, TRA2B, TRAPPC4, TUBA1C, YWHAE

Column: NIHMS1554664-supplement-Sup_DataSet_4.xlsx-GO_BD_FB-Unnamed_108
Genes (63): ABRAXAS2, ACTR2, ADHFE1, AGT, ATL3, BLOC1S1, BPI, C1QTNF12, CAPZA1, CCP110, CDH5, CHD1, CRIPTO, CSF3, DIABLO, DNAAF1, DOCK2, E2F8, ECHDC2, FBP1, GDNF, GOLGA4, GRM5, HDHD2, HEYL, HID1, INPPL1, KCNK3, KIF2B, KPTN, MED27, MPHOSPH8, MTSS2, MYH3, NFIA, NHERF1, NKX3-1, PRDX6, PRELID2, PRKAG1, PRPF4, PTK2B, PUM1, RALY, RNASEH2B, ROCK2, RTN4RL1, SFTPA2, SLC30A8, SNRPF, SPTAN1, SRGAP1, STAT1, SYT8, TEPSIN, TM7SF2, TOM1L1, TOMM20, TRAF6, TSNARE1, TUBGCP2, UBR3, USP47

Column: NIHMS1554664-supplement-Sup_DataSet_4.xlsx-GO_BD_FB-Unnamed_109
Genes (63): ADGRB3, AXIN2, BTRC, CADM1, CCK, CD164, CD36, CD46, CD80, CEP295, CHMP3, CLIP1, CST3, CTSD, DRD2, DYNC1I1, EFNA4, FRS2, GBA1, GGPS1, GLYAT, IL7R, INPPL1, IRF7, KIF2C, KLHL2, LRP5, MFN1, MINK1, MLXIP, MNS1, NEUROD1, PIK3C2B, PIK3R1, PITX2, PLK2, PLSCR3, POLH, PPIL1, PPP1R14A, RAB11A, RBM42, RGS14, RGS9, RPAIN, SNTB2, SPRY2, SRSF1, STAC3, STMN3, TARBP2, TDRKH, TMED9, TNNT2, TRARG1, TRIM11, TRIM68, UNC119, USP19, VPS13A, WDR33, WDR5, ZNF706

Column: NIHMS1554664-supplement-Sup_DataSet_4.xlsx-GO_BD_FB-Unnamed_110
Genes (63): ALDOA, APOA1, CALM3, CD300LF, CDC42SE1, CEP152, COG8, CRYAB, CTNNB1, DENR, DLAT, DRD5, EFNA5, ERBB2, F2R, FABP3, FFAR3, GABARAP, GFRA3, GNB1L, H3-3A, HDAC1, HDGFL3, KHDRBS1, LARP1, LDLRAP1, LIMK2, LRRK2, LY6L, MAP3K7, MAPKBP1, MED28, NDNF, NKX2-1, NKX3-1, NMU, NUF2, PARP2, PHF2, PIP4K2C, PLSCR1, PRDX1, PRPF4, RAP1GAP2, RGS8, RMND5B, ROR2, RPS6KB1, SAP30, SBF2, SCAF1, SDHAF2, SERPINA12, SHTN1, SYCP3, SYT12, TAL1, TMBIM1, TOMM5, TRIAP1, UBB, VAPA, XPA

Column: NIHMS1554664-supplement-Sup_DataSet_4.xlsx-GO_BD_FB-Unnamed_111
Genes (61): ACO1, ADRB2, AP4M1, APOA2, BNIP3, BRCA2, CHRNE, CITED2, CNN3, COX11, DNAJC3, DYNLT1, DZIP3, ENKUR, EOMES, EXOSC1, FBXO28, FKBP15, FOS, GATA4, HTR2B, INPP5B, IRS2, KASH5, LITAF, LOC400499, LPXN, LRRC70, MAS1, MST1, MX1, MYBL1, MYO18A, NCBP1, NDEL1, NFKB1, NOD2, NSRP1, NT5DC2, NUBPL, PIK3CA, PIP5K1C, PPID, PPIG, RAB4A, RP1, SELENON, SIK1, SKOR1, SNRPF, STAT3, TICRR, TLK2, TM6SF1, TRIM62, TTR, VCPIP1, VPS36, VPS4A, ZBTB20, ZNF804A

Column: NIHMS1554664-supplement-Sup_DataSet_4.xlsx-GO_BD_FB-Unnamed_112
Genes (60): AGAP6, AJAP1, AKT1, APAF1, APOD, APTX, BCL2, BOK, CCIN, CIRSR, CORO1C, CRYAB, CTNNAL1, CYB5R1, DNAJB2, DPEP3, EDAR, EFL1, ERLIN2, FABP4, FFAR4, HESX1, HNRNPA1L2, HTT, IGF2, INPP5D, INSR, KIF4B, KLHL21, LRRK2, LYN, MAP6, MYO1G, NLRP10, NLRP7, NR5A2, OLFM4, PAIP1, PARP1, PCNA, PDK1, PLK1, PLK3, POLN, PRDX6, SHH, SKIL, SLC2A8, SLC6A4, SNF8, SNRPN, STMN2, TBC1D10C, TLR5, TMED10, TRIM36, TSFM, TWIST1, VANGL2, VLDLR

Column: NIHMS1554664-supplement-Sup_DataSet_4.xlsx-GO_BD_FB-Unnamed_113
Genes (60): ABCG1, ABITRAM, ACADS, APOC3, ARFGAP3, ATP6V1G1, BLMH, CCDC8, CD34, CLU, COPS4, CSDC2, DENND1B, DHX38, DNASE2B, ESYT2, GAS6, GINS2, GM2A, GPD1, IRS1, MAPRE2, MTX3, NEUROD2, NIBAN2, NLRP12, NTRK2, ORMDL2, OTUB1, PBRM1, PFKM, PPID, PSEN2, PSMD7, RHNO1, RPS6KC1, RRP1B, SAMD9L, SDHAF4, SLC2A7, SLF1, SOX17, SPAG1, SPATA22, SRC, SYT9, TANK, TBC1D4, TEP1, TOPBP1, TREML4, TRPV1, TRPV4, TUBB8B, TXNL4B, UBC, UBXN2B, VPS72, ZP4, ZPBP2

Column: NIHMS1554664-supplement-Sup_DataSet_4.xlsx-GO_BD_FB-Unnamed_114
Genes (58): AAR2, ABL2, ADAR, AKR1C4, ARHGAP19, ARHGEF10, ARPC3, ARRB1, BNIP3, CALCA, CARD9, CATSPER3, CCL7, CDK5, COPS9, COTL1, DAB2IP, DCP2, DPF2, EOMES, EPX, EREG, FOXB1, FPR2, FZD4, H1-7, H2AZ1, INS, JMJD1C, LSS, MAP3K11, MBP, MYOT, NDUFS2, NHP2, P3H4, PAIP2B, PARD3, PDHB, PDX1, PNPT1, POC1A, PPL, PPP1R14B, PROX1, REEP4, RNF144A, RPA1, RPL3L, S100A10, S100A14, SLC2A10, SPRY2, SRC, STX19, TNIP2, TXNL4B, ULK1

Column: NIHMS1554664-supplement-Sup_DataSet_4.xlsx-GO_BD_FB-Unnamed_115
Genes (59): A1BG, ANKRD17, ARC, ARFGAP3, CALM2, CCAR2, CCNB1, CDCA5, CEBPB, CNIH2, CNOT1, CNR1, CRISPLD2, CTNND1, CUX1, DBNL, DCXR, DMRTC2, ECHS1, EIF4A3, ENPP1, FDPS, FGFBP1, GNAT3, GNL3, GRB7, HIGD1A, HMGB1, IFI16, LGALS9, LRPPRC, MAD2L1, MFSD2B, MIEF2, MTCL1, MYD88, MYL2, MYORG, PHOSPHO1, PIK3CD, PLS1, PPP1R9B, PRCP, PSMD9, RAB39A, RBM39, RELA, RMND5A, SAA1, SETD1B, SYNPO, TEKT5, TJP2, TLN1, TLR4, TMEM203, TUBB4A, VAX1, WDR82

Column: NIHMS1554664-supplement-Sup_DataSet_4.xlsx-GO_BD_FB-Unnamed_116
Genes (56): ANGEL2, ANKFY1, ASIC1, ATR, ATRAID, AURKC, CAT, CATSPER4, CCL21, CEP44, CFL2, CITED2, CLTB, CNTNAP2, COL1A1, CPPED1, CTNNAL1, CXCL8, CYP11B1, DBR1, DNAJC25-GNG10, DNMT3L, HMBOX1, HOOK1, HPCA, IL1RAP, INSR, KAT5, KHDRBS3, KLC2, LDB1, LRIG2, LRRC4C, MRPL10, NIPBL, NUMA1, OPA1, PDGFC, PGAM5, PIGG, PIK3R4, PIWIL1, PLD6, POR, PPP2R2D, PTX3, RGS14, SLC2A4, SPACA7, TANK, TCF12, TERF2, TNFAIP3, TXNL4A, UCHL1, ULBP1

Column: NIHMS1554664-supplement-Sup_DataSet_4.xlsx-GO_BD_FB-Unnamed_117
Genes (60): ABRAXAS2, ANG, ANKRD2, ARG1, ATP10A, CABYR, CAP2, CORO7, CTDNEP1, DDI2, DNA2, DNAJC1, DZIP1, EGFR, EPCAM, ERCC4, FDXR, FSD1, GAA, GABARAP, GEMIN7, HMOX2, IVD, LEP, LRRK2, LYN, MBP, MED30, MIF4GD, MIGA1, NAGS, NCAM1, NPAS4, OPRM1, PCNA, PDE12, PELI1, PLG, PRKACB, RGS21, RIPK1, RUFY1, SAP30L, SEC24C, SF3B4, SH3RF2, SLC49A4, SLC8A1, SNRPA1, SULF1, SYTL2, TBC1D28, TBL1XR1, TERF1, TOP1, UBB, UNC45A, USP46, WIPF3, ZC3H12A

Column: NIHMS1554664-supplement-Sup_DataSet_4.xlsx-GO_BD_FB-Unnamed_118
Genes (58): AGO3, ARHGAP9, ATM, AURKB, BPGM, BUB1B, CALD1, CDX2, CEP162, CHMP4C, CLIC5, CLIP3, CNOT6L, COPS2, CTBP2, CXADR, DAB2IP, DRD2, EIF4A3, EPHA1, FMN1, FZD2, GBA1, GRB2, HAS2, HNRNPA0, IGHMBP2, INS, IRAK4, KCND2, LGALS3, LRP5, MAEL, MAP6, MYZAP, NFKB1, OMP, ORM1, PARS2, PAX5, PCMT1, PLK1, PLPPR3, PLSCR5, PRKCB, PYCARD, RAB23, RIN1, RPL13A, RUNDC1, SDCBP, SLC8A1, SNRPG, SPPL2A, STING1, TLR2, TRIM32, TTPA

Column: NIHMS1554664-supplement-Sup_DataSet_4.xlsx-GO_BD_FB-Unnamed_119
Genes (55): APBB3, APOE, AREG, ATP6V0A2, CASP1, CBX4, CTDSPL2, CUL4A, DBH, DPM3, DYNC1LI2, DYNLT2, FBXO22, FGG, FOSL1, GH1, GIPC1, GOLGA2, HORMAD1, INCENP, MBL2, MCFD2, METTL3, NASP, NPM1, NPPA, NTRK2, ODAD1, ODF1, PCLAF, PJA2, PLAA, PPP1CA, PPP1R42, PRKAA2, PRMT7, PRNP, RPL11, SAMD9, SCARB2, SDCBP, SEPTIN7, SLC10A5, SNN, SNRNP200, SNX3, STX4, TAOK2, TFB2M, TLR9, TRAP1, TXNRD3, VPS4B, ZC3H12D, ZFAND2B

Column: NIHMS1554664-supplement-Sup_DataSet_4.xlsx-GO_BD_FB-Unnamed_120
Genes (54): ANK3, APOC1, ARRB1, BRI3BP, CALD1, CAMK2G, CHEK1, CHRM2, CSRNP3, CTNNBL1, DAG1, DHX9, DQX1, EEF2, EIF2D, ENPEP, EXOSC4, FANCD2, FGB, GRIN1, H2AC25, HMGCR, IL2, INPP5J, KATNAL2, KIF24, LEO1, LGR4, LILRA2, LRGUK, MAIP1, MAPKBP1, MBD1, MED16, MEIG1, METTL16, OBSL1, PC, PIK3C2G, PMVK, POLG, PPP2R1A, PSMC3, RBPJ, RFC3, RNF166, SLC5A8, SLPI, SYT3, TARDBP, TARS1, THBS1, VPS35L, ZFP36L1

Column: NIHMS1554664-supplement-Sup_DataSet_4.xlsx-GO_BD_FB-Unnamed_121
Genes (52): ARHGAP20, C1QTNF1, CCAR2, CCL11, CENPC, CETN1, CHUK, CKAP2, CNOT12, COP1, CRBN, CTNNB1, CTSH, DEAF1, DHX15, DIPK2A, DPYSL3, DSN1, DSTN, EGF, F13A1, FBH1, GIPC1, IRS2, LUC7L2, MET, MTARC1, PARN, PDHA2, PLCZ1, PPIB, PPM1B, PTF1A, PTP4A3, PTPRO, RUVBL2, SAMD4B, SAXO1, SERPINA12, SESN2, SHTN1, SLCO1B3-SLCO1B7, SMAD6, SNRPG, SRC, SRRM1, SYCP1, TICAM2, TRIM25, VAMP2, ZFP36, ZNF366

Column: NIHMS1554664-supplement-Sup_DataSet_4.xlsx-GO_BD_FB-Unnamed_122
Genes (51): ALDOB, ATF4, ATG7, ATP8B4, C3, CASP1, CDCA2, CEBPB, COPG1, DBN1, DVL1, EMILIN1, FAM111A, FGF12, GFRA1, GPAT2, HACL1, HK1, HOOK3, HR, INPP5B, IQGAP1, JUN, LEP, LIPC, MACF1, MEIOC, MRPS18C, MTCL1, NCAPD3, NOB1, NSMCE3, ORC3, PAK1, PELI2, PIP5K1A, PIP5K1C, PPP1R42, PSMD4, RBM17, SNRNP200, SOD3, STRA8, SVIL, TRIM6, UBA52, UCN3, UHMK1, VAMP5, VAPB, VPS33A

Column: NIHMS1554664-supplement-Sup_DataSet_4.xlsx-GO_BD_FB-Unnamed_123
Genes (51): APOC4, ATM, CCL19, CCSER2, CENPU, CHP1, CLTC, COPB2, CWC27, CYB5R2, DDB1, DHX9, ELAC1, ERO1A, GATAD2B, GNAI2, GSDMD, HYAL3, ISLR, KCNAB1, KIF13A, KRT17, LRRFIP1, LYZL4, MYOF, NPM1, NR4A2, NRIP1, PDPK1, POLR2D, PPARG, PPARGC1A, PPP1CC, PREB, PRPF38A, PTPN2, RBPJ, RGS14, RIC8A, SEPTIN12, SETD2, SLC26A6, STAT3, SUCLG1, TERF1, TLR9, TNNC1, UBR1, VIL1, ZNF639, ZP3

Column: NIHMS1554664-supplement-Sup_DataSet_4.xlsx-GO_BD_FB-Unnamed_124
Genes (52): ACAA2, ACTN4, ACTR1B, AHNAK, AMFR, ASAH1, ATM, BCCIP, BRD3, CALM1, CLK2, CRYAB, DCUN1D3, DOC2B, DUSP11, DUSP29, EFR3A, ETV5, FES, FEZF2, FGF2, FN1, GPATCH11, GUCA1C, HAUS2, HIP1, ISG20L2, KIT, LGALS9, LILRA4, LPAR1, MEX3D, MYD88, NMNAT3, NRXN1, ORMDL1, PAEP, PDE2A, PGAP1, RMC1, SECTM1, SHQ1, SLC18A3, SRP19, SRPK2, STAT3, TAOK2, TOB2, UMOD, USP37, WNT10B, ZCCHC14

Column: NIHMS1554664-supplement-Sup_DataSet_4.xlsx-GO_BD_FB-Unnamed_125
Genes (50): ACTR1A, ACTR3, ARMC7, BRD4, BTBD8, CCND1, CDH2, CKAP2L, CXCL8, DSN1, EIF2AK4, EPM2AIP1, FBN2, FOS, GAS2L1, GMFG, HORMAD1, IL1R2, INHBA, LILRA2, LIMD1, LRRK2, MDM4, MME, MVD, NDN, NEURL1, PDGFA, POLR2D, PRIMPOL, PRKAA1, PSMC2, PTPRT, RAP1GDS1, RELA, RETN, REV1, RPTOR, RSPH1, SPC25, SREK1, SYNCRIP, TENT5C, TH, THY1, TOGARAM1, VEGFC, VGLL2, WDR45B, YWHAH

Column: NIHMS1554664-supplement-Sup_DataSet_4.xlsx-GO_BD_FB-Unnamed_126
Genes (50): ADIPOQ, AKT1, APC2, APOA4, CAP1, CHD7, DDX19B, DUSP6, EAF2, EGF, EIF2A, ELANE, FAM161A, FLNC, FOS, FXR2, GK2, GPI, GPR88, GRAP, HAUS3, HNRNPA1, INPP5K, LTO1, MMP24, MRTFA, MTOR, MYO6, OPTN, PARP1, PDE4B, PELI3, PIGN, PKP3, PRAME, PRKCA, RAC1, RAD17, SIX2, SMC3, SOAT2, SYVN1, TERT, THADA, TICAM2, TMEM190, TRIM8, TRPM2, ZCCHC2, ZNF365

Column: NIHMS1554664-supplement-Sup_DataSet_4.xlsx-GO_BD_FB-Unnamed_127
Genes (50): ACTR10, ACVR1C, ACVRL1, ANKZF1, AP2A1, BIRC2, CCAR2, CD33, CENPH, DGKQ, DHX9, EML6, FOXN2, G3BP1, GAS2L1, GDPGP1, GIT2, GPAA1, GRB7, GRIN2A, HUS1, ILF3, IMPACT, KTN1, LY6K, LYN, MYO1B, NCAM2, NLRP12, NUDCD2, NUDT2, OLA1, OPA1, PCSK9, PIK3C2B, PPID, RPS27A, RXRA, SERPINB13, SFI1, SNAPIN, SPTBN1, SUMO1, TEX12, TOMM7, TRAF6, TRIM37, TRIM8, ZFP36L1, ZNF274

Column: NIHMS1554664-supplement-Sup_DataSet_4.xlsx-GO_BD_FB-Unnamed_128
Genes (47): AGO2, AKT1, ATP5F1C, BCL10, BCL2, BNIP2, BRIP1, C1QTNF12, CALM1, CARD16, CBL, CHI3L1, CIRSR, CLDN5, CPEB1, DIS3L2, EPS15L1, FASN, GTF2H2, IGF2R, KIF24, KIF4B, KL, KPNB1, LUC7L2, MLLT3, MTHFR, NCAPD3, NCOR2, NGDN, PCSK6, PLCG2, POFUT3, PSEN2, PSMD6, SQSTM1, SRSF1, STXBP3, SYCP2L, THY1, TMOD2, TNKS, TOMM20L, U2AF1, WIPF1, WNT7A, YTHDF3

Column: NIHMS1554664-supplement-Sup_DataSet_4.xlsx-GO_BD_FB-Unnamed_129
Genes (48): ACSL5, ADAR, AHCTF1, APOE, ARID5A, BBS7, BOLL, CAPZA1, CEP19, CHIT1, CHKA, CHP1, CNBP, CNTN2, DDX46, ECM1, EIF3H, EPHB1, FIP1L1, HMGN1, IFNB1, IMPA1, INO80, INPP5B, INPP5F, IRS2, ISCA2, JMJD1C, KAT2A, KAT7, LIG4, MACF1, NANOS3, PARK7, PDPK1, PHB2, PIGK, RAB3D, RACGAP1, SHH, SLPI, STK11IP, TGFB1I1, TNIK, TUBB3, UBE2N, USP19, WDR33

Column: NIHMS1554664-supplement-Sup_DataSet_4.xlsx-GO_BD_FB-Unnamed_130
Genes (48): ABTB2, AJUBA, ARL4C, ASIC1, C9orf72, CCL13, CDK9, CFDP1, CKAP5, CRIP1, DDX4, DOCK2, DRD1, ELOVL6, EPHB1, GTF2H2, HSD17B4, IDH3A, KCNJ11, KIF5A, LSM1, MARCHF1, MTOR, NUPR1, PAICS, PDPK1, POC1B, PPIH, PRPF4, RAB3A, RANGRF, RAP1A, RHOU, RPS27A, SACM1L, SECISBP2, SESN2, SNX27, SP3, SRC, SREBF2, TEKT4, TMEM225, TOM1L1, U2AF1L4, UBA52, VAPB, WTAP

Column: NIHMS1554664-supplement-Sup_DataSet_4.xlsx-GO_BD_FB-Unnamed_131
Genes (48): AP1G2, APOD, AQP1, ARHGEF2, ASZ1, ATP6V1B2, BASP1, BTRC, CELF1, CERS1, CYP7B1, DSCC1, G3BP1, GOLPH3L, ICA1L, ISG20, LUC7L2, MTRFR, MYO1B, MYOCD, NANOS2, NCOA6, NEDD1, OPA1, PDAP1, PDGFRA, PLCB1, PRKN, RGS2, RMDN1, SAXO2, SGSM2, SKA1, SLA, SLAIN2, SLC20A1, SMAD2, SRSF2, STAU1, TADA2B, TCN1, TGS1, TIAM1, TIMELESS, TK2, TLR9, TNNI3, UBXN2B

Column: NIHMS1554664-supplement-Sup_DataSet_4.xlsx-GO_BD_FB-Unnamed_132
Genes (48): ACSF2, APOBEC1, ARHGDIA, ATM, BAG5, BUB1B, BUB3, BUD13, CFL1, CNN1, CRYAB, DHCR7, ERCC6, GABRA5, GFAP, IMPDH1, IVNS1ABP, KCNH1, KLB, LRRK2, MAPK11, MSC, NANOS1, NHP2, NUP62, OSTF1, PI4KA, PPP2R2A, QTRT1, RELA, RGS4, RITA1, SLC9B1, SMG1, SNRNP25, SNX9, TCP11, TIFA, TOB1, TUT1, UNC5D, VAMP2, VLDLR, VMA12, WDR5, WDR73, ZHX2, ZNF365

Column: NIHMS1554664-supplement-Sup_DataSet_4.xlsx-GO_BD_FB-Unnamed_133
Genes (47): ACTN4, AFDN, ARIH1, ARV1, B4GALNT1, CCK, CETN1, CPSF7, CRISP1, DGKZ, DNA2, DYNC1I1, EGLN2, ELFN1, EME1, GATA2, GATA6, GBP1, GNS, GPX1, HYAL3, KIT, MAGOH, MAPKBP1, MYO10, MYO18A, NOC3L, NRG1, PC, PHB2, PIGY, PLK2, PNRC1, PSMA2, RARA, RPTOR, SIDT2, SLC9B2, SRC, SRSF9, SYNJ2BP, TCHP, TRUB2, VMA12, YTHDF2, ZBTB18, ZPR1

Column: NIHMS1554664-supplement-Sup_DataSet_4.xlsx-GO_BD_FB-Unnamed_134
Genes (45): ABCB9, AGT, APOA1, AQP1, ARK2C, ARPC1B, AURKB, BRAF, BRCA2, CLN3, CNN3, CNOT7, DBNL, DNAAF4, DNMT3L, DYRK1A, ENPP1, FMN2, IL1B, IL1RAP, IQGAP2, JHY, LEP, LIN28A, MRPL58, MYL11, NOCT, OPRM1, PAK4, PDE12, PLK1, PNLDC1, POU4F2, PPIG, PPP1R3E, SMARCAL1, SMARCC1, SOX2, SPINK1, STMN3, TNIP1, TSPAN14, VDAC1, ZNF276, ZNF326

Column: NIHMS1554664-supplement-Sup_DataSet_4.xlsx-GO_BD_FB-Unnamed_135
Genes (42): ARHGEF16, ASCL2, BANF1, BARD1, BICD1, BNIP2, CDYL, CHORDC1, CIRSR, CNR1, CWC22, CYP11B2, DGKB, DPYSL5, ECI1, EXO1, FGD2, FIS1, FOXL2, IQUB, IRAK1BP1, KPTN, MAP1S, MC1R, MCOLN2, MIS18A, MTOR, MYO5A, NLRP12, OR2A4, PBK, PER2, PGAM5, PINK1, PSMB7, PSMD3, PXDNL, RELN, SMAD4, SRC, TBC1D20, TDRD9

Column: NIHMS1554664-supplement-Sup_DataSet_4.xlsx-GO_BD_FB-Unnamed_136
Genes (42): ABCA5, ACVRL1, ARHGAP35, ATP13A2, CEP126, CLVS2, CTBP2, CYP8B1, DEFB1, EIF4ENIF1, EPS8L1, EVI5L, FBN3, FBXO43, GCGR, GEMIN6, GGH, GIGYF2, GPAA1, HADHB, HRH1, IRF3, JUN, LACTB2, LSM6, LSP1, MTDH, NLRC5, NPM1, NR4A2, P2RX1, PELI1, PHB2, PMF1, PRKAA1, RNF181, SDHAF2, SLC39A5, SRF, TBX1, TNNT2, VAMP8

Column: NIHMS1554664-supplement-Sup_DataSet_4.xlsx-GO_BD_FB-Unnamed_137
Genes (42): ACE, AZIN2, BRCA2, BUB1B, CASQ2, CD28, CEP63, CLN8, CYP2C8, DNAJB1, EEFSEC, HNRNPK, KATNB1, KPNB1, MED28, MYO1C, NF1, NNT, NUPR1, PAN3, PBX1, PDHB, PIP4P2, PPP1R3E, PRDM16, RECQL4, S100B, SDCBP, SMARCA4, SNX30, SUN1, TIRAP, TMBIM6, TNNT3, TRIM71, TRIP12, TRPV4, UBA52, UTP23, WNT10B, WT1, ZNF675

Column: NIHMS1554664-supplement-Sup_DataSet_4.xlsx-GO_BD_FB-Unnamed_138
Genes (42): APOBR, ATP1B1, BCL9L, CALM3, CC2D1A, CCN1, CDAN1, CDKN1B, CDKN2A, CHRNB2, FGF5, FKBP15, GMFB, HNRNPA1L2, IRAK4, KIF13B, KIFC3, KNTC1, NKX1-1, NPM2, NUDT9, PARD3, PARP10, PGAM5, PI4K2A, PKD2, PRPF18, PRSS37, PSMD11, RNF34, SPARC, SPC24, SPINK2, SREK1, SRSF12, STAC3, THBS1, TNNI2, UBA52, UBC, UNK, ZNF354B

Column: NIHMS1554664-supplement-Sup_DataSet_4.xlsx-GO_BD_FB-Unnamed_139
Genes (41): ACTR2, API5, APOBEC3A, ARFIP2, ARNT, BCL2L1, BCL9L, DNAAF1, DPH2, EXOSC6, FAM110C, FGF2, FGF23, FOXD3, GJA1, GMFG, GNAQ, H1-8, HIPK4, HMGCR, HTT, IFT54, INS, JPH2, M1AP, MAP3K3, MTERF3, NTN3, PIF1, RAB5C, RAD23A, REXO4, RGS5, SAXO6, SMC6, SOCS5, SP1, SRRM4, TPGS1, TRIM32, VDAC2

Column: NIHMS1554664-supplement-Sup_DataSet_4.xlsx-GO_BD_FB-Unnamed_140
Genes (39): ADAR, AK8, ALDOC, ALG2, APOBEC3F, ARC, CCKAR, CHUK, CXXC1, EGF, EIF2S1, EML6, GAPDH, H3-3A, HIP1R, HSF1, IDH1, IFIT5, ITGB1BP1, LDHAL6B, MBNL2, NANOS2, NPR2, P2RX2, PDGFRB, POLG, PRKACB, RAN, RGS16, RPP30, RPS27A, RXRA, SNRPD1, SPPL3, TAOK1, TIRAP, TMPRSS2, TNRC18, USP19

Column: NIHMS1554664-supplement-Sup_DataSet_4.xlsx-GO_BD_FB-Unnamed_141
Genes (39): ANKLE1, CELF6, CTIF, DLX1, DNER, EIF2AK4, FGFR4, IFITM2, INSIG1, ITPR1, KAT5, KATNA1, KIF4B, LAMTOR3, LURAP1L, MPRIP, MTOR, NME7, OGG1, OLA1, ONECUT2, PIK3C2G, PIWIL2, QARS1, RPS14, RSPH4A, SGO2, SLC30A2, SPACA9, SRRM2, STXBP5L, SYNE1, TATDN2, TICRR, TRIM46, TSHZ2, TUT1, UBA52, VPS4B

Column: NIHMS1554664-supplement-Sup_DataSet_4.xlsx-GO_BD_FB-Unnamed_142
Genes (39): ANGPT1, ATP13A2, CCNT1, CEP170, CYP26C1, DGKQ, DHX38, DPH6, DYRK1A, ENDOD1, EPS8L1, ESCO1, ETFBKMT, FBXO5, FKBP1B, H3C13, HES5, JAK1, LYN, MMRN1, NFASC, NFKB1, PAX5, PRKN, PSIP1, RHOQ, RSPH1, SF1, SMARCC1, SUN5, TEFM, THOC7, TMEM108, TMEM201, TRPC4, TWF1, UBE2V1, VDAC1, XRN1

Column: NIHMS1554664-supplement-Sup_DataSet_4.xlsx-GO_BD_FB-Unnamed_143
Genes (38): ATP6V0D1, CAP1, CDC25C, CDC40, CES1, CRHR1, CUL9, DDR2, DLL1, EGF, EIF4A3, FBF1, ILF3, KASH5, KCNJ1, LY96, MANBA, MEAF6, MRPL13, MYO15B, NELFA, NFIC, NPS, PDCD10, PEX5, PLK3, PSEN2, ROCK2, RPL10L, RYK, RYR1, SLIT2, SP1, SWAP70, TBC1D21, TBCK, TEK, ZC3H12C

Column: NIHMS1554664-supplement-Sup_DataSet_4.xlsx-GO_BD_FB-Unnamed_144
Genes (36): AGXT, ASAP1, ATXN1L, BST1, CPSF7, DIAPH1, DTL, ECT2, ENY2, GEMIN7, LDB1, MAPKAPK2, MTMR6, MYL6B, MYOT, NUMB, NUPR2, P4HB, PIWIL4, PLK2, PLXNB1, PRPF18, RHOC, SEC14L1, SENP6, SFRP2, SNRNP48, SREBF2, SRP14, SYCE2, TEKT1, TOPORS, UBXN2A, VPS11, WDR82, ZC3H18

Column: NIHMS1554664-supplement-Sup_DataSet_4.xlsx-GO_BD_FB-Unnamed_145
Genes (37): ADAMTS4, ARHGAP26, CALM1, CTR9, CTSC, DDX19A, DISP3, FBXO45, FOXP1, GALNS, HNRNPLL, IFIT1, L3MBTL1, LBP, LDHA, MEIOB, MFSD12, NACA, NEK10, PATL1, PDP2, PLS1, PRDM14, PTK2B, PUM1, SDE2, SEPTIN2, SHANK3, SHH, SLC27A2, SLC35B2, TERT, THY1, TNS4, TTC12, TTK, UBC

Column: NIHMS1554664-supplement-Sup_DataSet_4.xlsx-GO_BD_FB-Unnamed_146
Genes (36): ACSM6, AGO4, ARGLU1, CDK5, CEP72, CER1, EEF1B2, FGF7, HFM1, HNRNPH1, HSPA8, IFITM1, KCTD13, LMTK2, LYPLA1, MTSS2, NCSTN, NECTIN2, NOCT, NRGN, NUDT21, ORC5, PARP1, PFKL, PLPP6, PRC1, RILPL2, SEPTIN7, SIRT7, SNRPG, SVIL, TACR3, TIAM2, TMED4, U2AF1, ZNF358

Column: NIHMS1554664-supplement-Sup_DataSet_4.xlsx-GO_BD_FB-Unnamed_147
Genes (36): ANXA1, APOE, CDK5, CDKN2B, CHTOP, COMMD9, CRY2, DCP1B, ETAA1, ETFA, FANCM, GABARAP, HNRNPF, IGFBP3, ISG15, KEL, KIF20A, LBH, LCAT, MPPE1, MRPL11, MSX1, OBSL1, PIGR, PINK1, PSMA5, PSMD14, PSMD2, SCLT1, SNRNP200, SNRPD1, SPOUT1, SYNCRIP, TTC8, WASF3, WRN

Column: NIHMS1554664-supplement-Sup_DataSet_4.xlsx-GO_BD_FB-Unnamed_148
Genes (36): BST2, CA5A, CAPRIN1, CCR2, CDC26, CEBPA, CEMIP2, CEP70, CRB2, CREG1, CRIPTO, CYP1A1, DCTN1, DQX1, DTX3L, FZD7, GPX1, HTRA2, LMNA, MYH8, NCOA5, NCOR2, NPPC, PGK2, PLSCR1, POC5, PRIM2, RAD9B, RET, RGS20, RPSA, S100B, SF3B5, SUGT1, TCIRG1, WNK2

Column: NIHMS1554664-supplement-Sup_DataSet_4.xlsx-GO_BD_FB-Unnamed_149
Genes (35): CDK4, CETN3, CHMP2A, DCLRE1C, EBAG9, ECM1, FDX2, GHSR, HES5, HNRNPA3, IFNA2, IMPA2, JAM3, KAT2B, KLHL41, MAP10, MCM7, MELK, MLEC, MMS22L, MROH2B, MYH10, NLRX1, NOTCH1, P2RX4, POLR2D, RAB22A, SF1, SGO2, SRSF2, TACR1, TLR3, TRIM72, TYMS, ZFYVE9

Column: NIHMS1554664-supplement-Sup_DataSet_4.xlsx-GO_BD_FB-Unnamed_150
Genes (33): AHNAK, ATXN2L, C10orf90, CDC42EP2, DHX9, DNAI2, DRC9, EGFR, FCHO2, FIP1L1, FRS2, GREM1, INHBA, LSM3, LTA4H, MIOS, MPRIP, NCOA6, NDEL1, NUP62, NXF1, PIK3R5, PPIA, PUS1, RPP38, S100A8, SPDYA, SQSTM1, STAT1, TES, TRIM28, UBE2U, ZEB1

Column: NIHMS1554664-supplement-Sup_DataSet_4.xlsx-GO_BD_FB-Unnamed_151
Genes (33): ARIH2, BRI3, BSG, CAND1, CDK12, DCTN5, DNAH1, DSTN, DYNLT2B, ERBB2, FLNB, GLDC, IL18RAP, LDB1, MAGOH, MAPK7, MIA2, MYBPH, MYO1E, NIBAN1, PAN3, PIK3R1, PLRG1, PRDM9, RAMAC, REL, S100A7, SHFL, STRA8, TSEN2, TWIST1, VEGFC, ZNF502

Column: NIHMS1554664-supplement-Sup_DataSet_4.xlsx-GO_BD_FB-Unnamed_152
Genes (33): BZW2, DAPK3, DDX46, ERBB4, FAM170B, GINS4, ILF2, LSM3, MACF1, MVB12B, MYH11, NDEL1, PELO, PLK1, PLPP2, PPIH, PTTG1, RAB5B, RC3H1, RGS18, S100A12, SLC16A1, SMC6, SNX22, SRGN, STK25, TBL1XR1, TMEM74, TOP1, TRAF3, TTL, UBC, UBXN2B

Column: NIHMS1554664-supplement-Sup_DataSet_4.xlsx-GO_BD_FB-Unnamed_153
Genes (33): ACVR1C, ADAMTS12, AKT1, ASAP2, CCT8, CDT1, CENPA, CEP95, DBNL, ENPP3, GBA1, GFRA2, IFNL3, IGF2BP3, INAVA, IQCF1, MARCHF8, MYO18B, PRPF8, PTK2, PTPN12, PTPN6, RAD21, SCCPDH, SKOR2, SMN1, TERF1, TOP2A, TPO, TUFM, VPS72, WIPI2, ZMAT2

Column: NIHMS1554664-supplement-Sup_DataSet_4.xlsx-GO_BD_FB-Unnamed_154
Genes (32): ABI1, ADAM17, ADARB1, APC2, AZI2, BAIAP2L2, BORCS7, CLP1, DDX23, ERCC6, FAHD1, FRK, GLIPR1L1, HIPK1, IL6, INHA, LDLRAP1, LEFTY2, MAP2K1, MICAL2, MIS12, NFIB, OSGIN2, PI4KB, RABGAP1L, RAD23A, SDC1, SIK2, SKI, TRIM21, TSEN2, WTAP
